Paper: PMC12705688
Source: Rummagene, which extracts columns of genes from supplementary tables. Genes are given as human symbols even where the study used another organism, and not in the table's order.

Column: 44318_2025_613_MOESM4_ESM.xlsx-TVC-ATM_Gene-clusters-KHname
Genes (2104): AAAS, AAMP, AATF, ABCD4, ABCE1, ABCF3, ABHD12, ABHD13, ABHD14B, ABI3BP, ABRAXAS2, ABT1, ACAD11, ACBD6, ACER3, ACIN1, ACLY, ACMSD, ACOT13, ACSL6, ACSS1, ACSS2, ACSS3, ACTL6B, ACTR2, ACTR3B, ACTR6, ADAM17, ADGRA2, ADK, ADORA2B, ADRA2C, ADSL, AFDN, AGBL4, AGTRAP, AIFM1, AIMP2, AIPL1, AKNA, ALAD, ALDH16A1, ALDH6A1, ALG1, ALG10, ALG12, ALG2, ALG9, ALKBH3, ALKBH4, ALKBH7, ALKBH8, AMMECR1, ANAPC10, ANAPC11, ANAPC2, ANAPC5, ANKLE2, ANKRD10, ANKRD45, ANKRD53, ANKS3, ANLN, ANO10, ANP32E, AP2S1, AP4B1, APOOL, APRT, AQR, ARAF, ARCN1, AREL1, ARHGAP11A, ARHGAP19, ARHGEF17, ARHGEF3, ARID2, ARID3B, ARL1, ARL13B, ARL16, ARL5A, ARL8A, ARMC8, ARMC9, ARPC1B, ARPC2, ARPC5L, ARV1, ASF1A, ASH2L, ASIC4, ASL, ASNSD1, ASPDH, ASPHD1, ASPM, ASPSCR1, ATAD2, ATAD3A, ATE1, ATF1, ATF7IP, ATG5, ATP5F1E, ATP5PF, ATP6AP1, ATP6V0D1, ATP6V1D, ATP6V1H, ATP7A, ATP9A, ATPAF2, ATPSCKMT, ATRX, ATXN7L3, AURKA, AURKAIP1, AUTS2, B3GLCT, B3GNT5, BAG1, BANF1, BAP1, BARD1, BAX, BAZ1A, BAZ1B, BBS1, BBS7, BCAS3, BCCIP, BCL10, BCL7A, BCR, BCS1L, BDH1, BECN1, BEGAIN, BIRC5, BLOC1S1, BLTP2, BMPER, BMS1, BNIP3, BOC, BOP1, BORA, BORCS8, BPNT1, BRCA2, BRCC3, BRD7, BRD8, BRF2, BRIP1, BRIX1, BRMS1L, BROX, BTAF1, BTBD17, BUB1, BUD23, BYSL, C1D, C2CD2, C2CD3, CABIN1, CACFD1, CAD, CALD1, CALHM5, CAMK4, CARHSP1, CARM1, CASC3, CASD1, CBFB, CBLB, CBLL1, CBS, CBY1, CCDC102A, CCDC12, CCDC13, CCDC134, CCDC138, CCDC14, CCDC142, CCDC146, CCDC148, CCDC149, CCDC15, CCDC158, CCDC169, CCDC34, CCDC40, CCDC50, CCDC61, CCDC74A, CCDC77, CCDC85C, CCDC86, CCDC89, CCDC9, CCDC91, CCDC92, CCDC93, CCNB3, CCNE1, CCNH, CCNK, CCNO, CCP110, CCT2, CCT4, CCT5, CCT6A, CCT7, CCT8, CD109, CD2BP2, CD37, CDC14A, CDC16, CDC20, CDC23, CDC27, CDC37, CDC5L, CDC6, CDC7, CDC73, CDCA7L, CDK10, CDK11B, CDK5, CDK5RAP1, CDK5RAP2, CDO1, CDT1, CDV3, CEBPZ, CENPA, CENPC, CENPE, CENPH, CENPK, CENPL, CENPM, CENPN, CENPV, CEP112, CEP120, CEP128, CEP135, CEP152, CEP162, CEP19, CEP192, CEP57, CEP63, CEP72, CEP76, CEP78, CERK, CFAP184, CFAP263, CFAP45, CFDP1, CHAF1A, CHAF1B, CHCHD4, CHCHD7, CHEK1, CHEK2, CHKA, CHMP2A, CHMP3, CHMP5, CHMP7, CHRAC1, CHTF18, CHTF8, CIAO1, CIAO2A, CIAO2B, CIC, CILK1, CINP, CIP2A, CISH, CITED2, CIZ1, CKAP2, CKAP5, CLASRP, CLEC4G, CLIP2, CLNS1A, CLPB, CLSPN, CLYBL, CNDP2, CNEP1R1, CNGB1, CNIH1, CNIH4, CNOT2, CNOT3, CNOT6, CNOT9, CNPPD1, CNR1, CNTLN, COA8, COG2, COG5, COG6, COG7, COL13A1, COL18A1, COL1A2, COLEC12, COMMD10, COMMD7, COMMD9, COP1, COPA, COPB1, COPE, COPS6, COPS8, COQ2, COQ3, COX10, COX16, COX5B, CPAP, CPOX, CPSF1, CPSF2, CPSF4, CPSF6, CPTP, CRAMP1, CRAT, CREB3L3, CREBZF, CRIM1, CRIP1, CRIPT, CRLF3, CRLS1, CRYL1, CRYZ, CSE1L, CSK, CSTF2, CSTF3, CTDP1, CTDSPL2, CTNNAL1, CTNNBL1, CTNS, CTSB, CTSF, CTTN, CTU1, CTU2, CUX1, CWC22, CWF19L1, CXXC1, CYBA, CYP20A1, CYRIA, DAGLA, DAP, DAP3, DARS2, DAW1, DAZAP2, DBR1, DBT, DCAF1, DCAF13, DCAF15, DCAF17, DCAF5, DCBLD2, DCDC2, DCDC2B, DCTN2, DCTN4, DCTN6, DDRGK1, DDX10, DDX11, DDX18, DDX27, DDX28, DDX31, DDX46, DDX47, DDX49, DDX51, DDX52, DDX54, DDX55, DDX56, DDX6, DEAF1, DECR2, DEF6, DELE1, DENND10, DENND4A, DENR, DEPDC1, DEPDC1B, DEPDC5, DET1, DGCR6L, DGKB, DHDDS, DHODH, DHTKD1, DHX15, DHX16, DHX33, DHX37, DHX38, DHX8, DIDO1, DIMT1, DIS3, DIXDC1, DKC1, DLG5, DLGAP4, DMAC2, DMTF1, DNA2, DNAAF10, DNAAF5, DNAH17, DNAI4, DNAI7, DNAJA3, DNAJB9, DNAJC1, DNAJC11, DNAJC12, DNAJC2, DNAJC25, DNAJC5B, DNAJC7, DNAJC8, DNAJC9, DNM1L, DNMT1, DNMT3B, DNTTIP2, DOLK, DOLPP1, DONSON, DOT1L, DPH5, DPM1, DPY30, DPYS, DRAM2, DRAP1, DRC4, DRG1, DRG2, DROSHA, DSCC1, DST, DTWD1, DTWD2, DUS1L, DUSP11, DXO, DYNC2I1, DYNC2I2, DYNC2LI1, DZANK1, EAPP, ECD, ECE2, ECH1, ECI1, EDA, EDC4, EED, EEF1AKMT2, EEF1B2, EEF1D, EEF1G, EEIG1, EFCAB11, EFCAB7, EFTUD2, EGFL6, EGR2, EHF, EI24, EIF2A, EIF2AK3, EIF2AK4, EIF2B4, EIF2B5, EIF2D, EIF2S1, EIF2S3, EIF3A, EIF3B, EIF3C, EIF3D, EIF3E, EIF3F, EIF3G, EIF3I, EIF3J, EIF3M, EIF4E3, EIF4ENIF1, EIF4H, EIF5B, EIF6, ELAC2, ELOVL4, ELP4, EMC1, EMC2, EMC8, ENOSF1, EPB41L4A, EPB41L5, EPHA1, EPHX1, EPHX2, EPS8, ERAL1, ERBIN, ERCC3, ERCC6L, ERCC8, ERF, ERGIC2, ERMN, ESCO2, ESF1, ESPL1, ESRRB, ESS2, ETAA1, EXOC3, EXOC5, EXOC8, EXOSC10, EXOSC2, EXOSC3, EXOSC5, EXOSC6, EXOSC7, EXOSC8, EXOSC9, EXT1, FAM117B, FAM13A, FAM161A, FAM185A, FAM199X, FAM76B, FAM81B, FAM91A1, FAN1, FANCD2, FANCI, FANCL, FARS2, FARSA, FARSB, FBF1, FBH1, FBL, FBXL12, FBXL15, FBXO21, FBXO3, FBXO4, FBXO41, FBXO45, FBXO7, FCF1, FDPS, FDXACB1, FDXR, FEM1C, FGF4, FGFR1OP2, FIBP, FIG4, FIGNL1, FIP1L1, FKBP2, FNTA, FOXG1, FOXJ1, FOXM1, FOXRED1, FPGS, FRA10AC1, FRS3, FTCD, FUZ, FYB1, FYCO1, FYRD1, FZD4, G2E3, GABPA, GADD45GIP1, GALE, GALK1, GAR1, GAREM1, GART, GAS7, GATA3, GATB, GATD1, GBF1, GCC1, GCLC, GCSH, GDAP2, GEMIN5, GEMIN6, GET1, GET3, GINS1, GINS3, GLDC, GLE1, GLYR1, GMNN, GNB5, GNL1, GNL3L, GNPTAB, GNPTG, GOPC, GORAB, GORASP2, GOSR2, GOT2, GPAA1, GPAM, GPATCH4, GPKOW, GPN1, GPR157, GPR37, GPS2, GRAMD1A, GREB1L, GRN, GRPEL1, GRTP1, GRWD1, GSC, GSS, GSTCD, GSTZ1, GTF2B, GTF2E1, GTF2F1, GTF2F2, GTF2H3, GTF2H4, GTF3A, GTF3C2, GTF3C5, GTPBP4, GTPBP6, HACL1, HACL2, HADH, HAGH, HAT1, HAUS3, HAUS4, HAUS5, HCFC1, HDAC3, HDDC2, HEATR1, HEATR6, HELLS, HELQ, HEMK2, HENMT1, HGH1, HHAT, HIF1AN, HIGD2A, HINFP, HIP1, HM13, HMBS, HMGB3, HMGCR, HMGXB4, HMMR, HNRNPD, HNRNPU, HNRNPUL1, HPCAL1, HPS4, HRH1, HSBP1, HSD17B10, HSPA5, HSPA9, HSPBAP1, HSPD1, HTATSF1, HTT, HUNK, HUWE1, HYCC1, HYOU1, IARS2, IBTK, IDE, IDH3B, IER3IP1, IFT122, IFT22, IFT38, IFT46, IFT52, IFT54, IFT74, IGBP1, IGHMBP2, IKBKG, IKZF5, ILK, ILKAP, IMMP1L, IMMT, IMP3, IMP4, IMPACT, INCENP, INO80D, INPP5A, INSRR, INTS1, INTS11, INTS2, INTS5, INTS8, INVS, IPO4, IPO5, IQCC, IQCE, IQGAP1, IRAK1BP1, IRAK4, ISG20L2, ISOC2, ISY1, ITGB1BP1, ITIH5, ITK, ITPA, ITPK1, ITPKA, IVNS1ABP, JMJD1C, JMJD6, JOSD1, JUN, KANSL3, KARS1, KAT5, KAT6B, KAT7, KAT8, KATNAL2, KCTD9, KDM1A, KDM5A, KDM5B, KIAA0753, KIAA0930, KIF11, KIF12, KIF13A, KIF15, KIF20B, KIF22, KIF23, KIF2A, KIF3A, KIF4A, KIFC1, KMT2C, KMT5A, KMT5B, KNDC1, KNTC1, KPNB1, KRI1, KRIT1, L2HGDH, LACTB2, LAMTOR5, LARP1, LARP7, LARS2, LBR, LCMT2, LEKR1, LEMD3, LENG1, LEO1, LGMN, LHFPL2, LIG1, LIN28A, LIN37, LIN7C, LINS1, LIPT1, LMBRD1, LONP1, LPP, LRATD1, LRBA, LRP11, LRP4, LRRC42, LRRC45, LRRC49, LRRC4C, LRRC59, LRRIQ1, LRTOMT, LSG1, LSM12, LSM14B, LSM2, LSM3, LSM4, LTN1, LTV1, LURAP1, LYAR, MACO1, MAD2L1, MAD2L1BP, MAF, MAGT1, MAK, MAK16, MAN2C1, MANBA, MAOB, MAP2K4, MAP2K5, MAP2K7, MAP4K4, MAPK15, MAPK7, MARS2, MASTL, MAX, MB21D2, MBTD1, MBTPS2, MCCC1, MCM10, MCM3, MCM4, MCM6, MCM8, MCM9, MCMBP, MCPH1, MCRS1, MCU, MDC1, MEAF6, MED1, MED11, MED13, MED14, MED15, MED21, MED23, MED27, MED30, MED4, MED6, MEMO1, MEN1, MEPCE, METTL1, METTL14, METTL18, METTL22, METTL3, METTL5, MEX3B, MFAP1, MFSD11, MFSD12, MFSD6L, MIA3, MIB1, MICU1, MICU3, MIDN, MIF4GD, MIMS2, MINDY4, MINDY4B, MINPP1, MIOS, MIPEP, MIS18BP1, MIX23, MKI67, MKKS, MKLN1, MLF1, MLH1, MLST8, MLX, MMS19, MMS22L, MNS1, MOB3C, MOCS2, MON1A, MORC2, MPHOSPH10, MPND, MPPE1, MRAS, MRM1, MROH1, MRPL14, MRPL18, MRPL19, MRPL22, MRPL23, MRPL24, MRPL32, MRPL35, MRPL36, MRPL37, MRPL38, MRPL39, MRPL4, MRPL44, MRPL45, MRPL48, MRPL49, MRPL53, MRPL55, MRPL58, MRPL9, MRPS15, MRPS18B, MRPS2, MRPS22, MRPS25, MRPS26, MRPS27, MRPS30, MRPS31, MRPS34, MRPS35, MRPS9, MRRF, MRTO4, MSANTD4, MSL1, MSL2, MSL3, MSMO1, MSS51, MSTO1, MTAP, MTDH, MTERF3, MTF2, MTFP1, MTG1, MTHFD1, MTHFS, MTOR, MTPN, MTR, MTREX, MTRF1L, MUTYH, MVK, MXRA7, MYBBP1A, MYCN, MYLIP, MYNN, MYO10, MYO19, MYO1B, MYO1F, MYO5B, MYO6, MYOF, MYT1L, MZT2A, N4BP1, NAA20, NAA35, NAA38, NAA50, NABP2, NAF1, NAPG, NARS2, NASP, NAT10, NAT9, NBN, NBR1, NCAPD2, NCAPD3, NCAPG, NCAPG2, NCAPH2, NCBP1, NCDN, NCKAP5, NCKIPSD, NCLN, NDC1, NDC80, NDUFA5, NDUFAF3, NDUFB11, NDUFB7, NDUFS3, NEDD1, NEDD4, NEK2, NELFB, NELFCD, NELFE, NEMF, NEMP1, NFAT5, NFATC2IP, NFKBIL1, NFXL1, NFYA, NFYC, NGDN, NGRN, NHP2, NHS, NIBAN2, NIFK, NIN, NIP7, NIPA2, NISCH, NKAPL, NKX2-3, NMD3, NOAZFP, NOC3L, NOC4L, NODAL, NOL10, NOL11, NOL12, NOL6, NOL7, NOL9, NOLC1, NOM1, NOP14, NOP2, NOP56, NOSIP, NOX5, NOXA1, NPAT, NPC1, NPHP4, NPHS1, NPRL3, NR6A1, NRG1, NRM, NSD3, NSMCE1, NSMCE2, NSMCE4A, NSRP1, NSUN4, NSUN5, NTMT1, NTN4, NUCLEOLIN, NUDC, NUDCD1, NUDT1, NUDT12, NUDT9, NUFIP1, NUP107, NUP153, NUP155, NUP160, NUP205, NUP37, NUP42, NUP50, NUP58, NUP93, NUSAP1, NVL, OBI1, OCIAD1, ODF2, OGFOD1, OGT, OMA1, OPA3, ORC1, ORC3, ORC4, ORC5, OS9, OSBPL1A, OSGEPL1, OSTF1, OSTM1, OTUB1, OTUD5, OTUD6B, OXNAD1, OXR1, PA2G4, PAIP2, PAK1IP1, PALB2, PAM, PAM16, PAN2, PAN3, PAPOLG, PARG, PARK7, PARN, PARP16, PARP2, PARP4, PARVB, PASK, PATL1, PAWR, PAXIP1, PBK, PCED1A, PCGF3, PCIF1, PCLAF, PCM1, PCNA, PCNT, PCTP, PDCD2, PDCD4, PDCD5, PDE12, PDE1C, PDE3B, PDE8B, PDHX, PDIA3, PDS5A, PDSS1, PDSS2, PDXK, PDZD8, PEA15, PEX1, PEX11G, PEX13, PEX16, PEX19, PEX5, PEX6, PEX7, PFAS, PFN4, PGAP1, PGAP2, PGAP6, PGGHG, PGGT1B, PGLS, PGM3, PGP, PHETA2, PHF10, PHF12, PHF14, PHF5A, PIBF1, PICK1, PIEZO2, PIGA, PIGB, PIGF, PIGL, PIGN, PIGU, PIK3CD, PIN4, PINX1, PIP4P2, PIP5K1A, PISD, PITHD1, PITRM1, PKDCC, PKMYT1, PLEKHA5, PLEKHD1, PLEKHM1, PLK1, PLK4, PLPBP, PLPP3, PLRG1, PML, PMM2, PMPCB, PMVK, PNISR, PNPLA8, POC1A, POC5, PODXL, POLA2, POLB, POLD1, POLD2, POLD3, POLD4, POLDIP2, POLE2, POLE4, POLG, POLQ, POLR1A, POLR1C, POLR1E, POLR1F, POLR2A, POLR2B, POLR2C, POLR2D, POLR2F, POLR2H, POLR2I, POLR3A, POLR3B, POLR3C, POLR3D, POLR3GL, POMP, POMT1, POP1, POP5, POR, POT1, PPAN, PPAT, PPHLN1, PPIE, PPIH, PPIL4, PPM1D, PPM1G, PPP1R13B, PPP1R35, PPP1R36, PPP1R37, PPP1R3B, PPP1R8, PPP2R2D, PPP2R3C, PPP2R5D, PPP4C, PPP6C, PPT2, PPWD1, PRCP, PRDX4, PREB, PREP, PRKCA, PRKCE, PRKCI, PRMT6, PRMT7, PRMT9, PRP4K, PRPF38A, PRPF38B, PRPF39, PRPF4, PRPF6, PRR11, PRRC2B, PRSS8, PRXL2C, PSENEN, PSIP1, PSMA1, PSMA2, PSMA3, PSMA6, PSMB2, PSMB3, PSMB5, PSMB6, PSMB7, PSMC3, PSMC3IP, PSMD12, PSMD13, PSMD14, PSMD2, PSMD9, PSME3IP1, PSMG4, PSPH, PSTK, PTDSS2, PTGES2, PTGR3, PTPA, PTPMT1, PTPN11, PTPRD, PTPRG, PTRH2, PTRHD1, PUS1, PUS10, PUS3, PUS7L, PWP1, PWP2, PXN, PYM1, QPCT, QPRT, QRSL1, QTMAN, QTRT1, QTRT2, RAB10, RAB21, RAB33B, RAB3C, RAB3GAP2, RABEPK, RABGAP1L, RABGEF1, RABL3, RACGAP1, RACK1, RAD18, RAD51, RAD54L2, RAD9A, RAE1, RAI14, RALGAPB, RALY, RAPGEF1, RARS1, RASA1, RB1CC1, RBBP4, RBBP5, RBBP8, RBFA, RBM15B, RBM17, RBM22, RBM25, RBM39, RBM42, RBM4B, RBM7, RCC1, RCC2, RCCD1, RCHY1, RCN2, RECQL, REL, RELCH, RERGL, REST, REXO4, RFWD3, RGP1, RHBDF1, RHBDL2, RHEB, RHOF, RHOU, RIBC2, RINT1, RIOK1, RMI1, RMND1, RNASEH2A, RNASEH2B, RNASET2, RNF121, RNF13, RNF144B, RNF145, RNF168, RNF180, RNF181, RNF2, RNF215, RNF34, ROMO1, RORB, RP9, RPA1, RPA3, RPAP1, RPF1, RPF2, RPIA, RPL10, RPL10A, RPL11, RPL12, RPL13, RPL13A, RPL17, RPL18, RPL18A, RPL19, RPL22, RPL23, RPL23A, RPL26, RPL29, RPL3, RPL32, RPL34, RPL35, RPL35A, RPL36, RPL37, RPL37A, RPL38, RPL39, RPL5, RPL6, RPL7, RPL7A, RPL9, RPLP1, RPLP2, RPRD1A, RPS11, RPS12, RPS13, RPS14, RPS15, RPS15A, RPS16, RPS20, RPS21, RPS23, RPS24, RPS25, RPS26, RPS27, RPS28, RPS29, RPS3, RPS3A, RPS4X, RPS5, RPS6, RPS7, RPS8, RPS9, RPSA, RPTOR, RPUSD2, RPUSD4, RRM1, RRN3, RRP12, RRP15, RRP36, RRP7A, RRS1, RSL1D1, RSPRY1, RSRC1, RSU1, RTCA, RTF1, RTP4, RTTN, RUMY2, RUVBL1, RUVBL2, RWDD2B, RXRG, RYBP, RYK, S1PR4, SAAL1, SAC3D1, SACM1L, SAE1, SAMD11, SAMD15, SAMD3, SAMM50, SAP130, SAP30L, SAR1A, SARS2, SART1, SART3, SASS6, SAXO6, SBDS, SBNO1, SCAI, SCAP, SCCPDH, SCFD1, SCFD2, SCLY, SCMH1, SCOC, SCP2, SCYL2, SDAD1, SDCCAG8, SDHA, SDHAF2, SDHAF3, SDSL, SEC11A, SEC62, SEC63, SEH1L, SELENOI, SELENOW, SEMA3E, SEMA6B, SENP8, SEPHS1, SEPSECS, SERBP1, SERPINC1, SET, SETD2, SETD6, SETDB1, SF3A1, SF3A2, SF3B3, SFI1, SFR1, SFRP5, SFT2D3, SFXN2, SFXN5, SGO1, SGSH, SH3D19, SHARPIN, SHF, SHISAL1, SHMT1, SHPK, SHQ1, SIAH1, SIN3A, SIRT1, SIRT3, SIRT5, SIRT7, SKA1, SKP1, SKP2, SLBP, SLC10A7, SLC12A8, SLC20A1, SLC25A26, SLC25A27, SLC25A29, SLC25A48, SLC30A6, SLC30A9, SLC35B1, SLC35B4, SLC35D1, SLC35E1, SLC35H1, SLC38A10, SLC38A12, SLC50A1, SLC52A3, SLC67A1, SLC67A2, SLC71A1, SLC7A5, SLC7A6OS, SLC9A8, SLF1, SLU7, SMAD4, SMARCAD1, SMARCAL1, SMARCB1, SMARCE1, SMC1A, SMC2, SMC3, SMC4, SMG5, SMG8, SMG9, SMO, SMOC1, SMS, SMU1, SMYD4, SMYD5, SNAP29, SNAPC1, SNAPC3, SNAPC4, SNF8, SNIP1, SNRNP200, SNRNP25, SNRNP40, SNRNP48, SNU13, SNUPN, SNX11, SNX13, SNX14, SNX25, SNX4, SNX8, SOCS6, SOD1, SOD2, SPAG16, SPAG7, SPAG8, SPART, SPAST, SPATA24, SPATA6, SPATS2L, SPC24, SPC25, SPCS2, SPCS3, SPDL1, SPG21, SPG7, SPICE1, SPO11, SPOP, SPPL3, SPTSSA, SPTSSB, SQOR, SRCAP, SREK1IP1, SRFBP1, SRP19, SRP68, SRP72, SRPRB, SRRM1, SRSF1, SRSF7, ST7L, STAMBPL1, STARD3, STARD7, STAT5B, STIL, STIMATE, STK17B, STK36, STK39, STOML1, STRAP, STRIP2, STT3B, STX17, STX18, STXBP6, SUFU, SUGT1, SUOX, SUPT16H, SUPT20H, SUPT7L, SURF2, SURF6, SUZ12, SV2C, SYMPK, SYNCRIP, SYS1, TAB1, TADA2A, TADA2B, TADA3, TAF1, TAF3, TAF4, TAF5L, TAF6, TAF8, TARBP1, TASP1, TAX1BP1, TBC1D10B, TBC1D17, TBC1D19, TBC1D30, TBC1D31, TBCA, TBCB, TBCC, TBCE, TBK1, TBL3, TBP, TCF25, TCP1, TDP1, TDRD1, TDRD5, TDRD7, TDRD9, TECPR2, TEFM, TELO2, TERF1, TERT, TEX10, TEX261, TFAP4, TFB1M, TFIP11, TGFB1I1, TGS1, THAP12, THAP5, THG1L, THNSL2, THOC3, THOC5, THOC6, THOC7, THSD1, THUMPD3, TIAL1, TIMELESS, TIMM10, TIMM10B, TIMM13, TIMM22, TIMM23, TIMM44, TIMM50, TIMM9, TIPRL, TK1, TKT, TLCD2, TLCD4, TLCD5, TMBIM4, TMEFF1, TMEM11, TMEM120B, TMEM126A, TMEM127, TMEM129, TMEM134, TMEM135, TMEM144, TMEM145, TMEM169, TMEM17, TMEM175, TMEM177, TMEM198, TMEM201, TMEM205, TMEM208, TMEM209, TMEM216, TMEM218, TMEM220, TMEM231, TMEM38A, TMEM39B, TMEM41A, TMEM53, TMEM59L, TMEM64, TMEM67, TMEM9, TMEM94, TMPO, TMSB15A, TMTC2, TMX3, TNPO3, TNRC6A, TOE1, TOLLIP, TOMM22, TOMM40L, TONSL, TOP2B, TOP3A, TOP3B, TP53, TP53I11, TPR, TPRKB, TPX2, TRA2A, TRABD, TRAF4, TRAIP, TRAP1, TRAPPC12, TRAPPC2, TRAPPC2L, TRAPPC4, TRAPPC5, TRAPPC6B, TRAPPC8, TRAPPC9, TRIO, TRIP13, TRMT1, TRMT10A, TRMT10C, TRMT112, TRMT1L, TRMT2A, TRMT44, TRMT5, TRMT6, TRMT61A, TRMU, TRPC4AP, TRRAP, TRUB2, TSC1, TSEN2, TSFM, TSLIG3B, TSPAN3, TSR1, TSR2, TSTD2, TTC27, TTC3, TTC8, TTI1, TUBE1, TUBGCP3, TUBGCP4, TUBGCP5, TUFM, TUT1, TUT7, TXNDC15, TXNDC9, TYMS, TYW1, TYW2, U2SURP, UBA2, UBA5, UBA52, UBAC1, UBASH3B, UBE2C, UBE2S, UBE2T, UBE2W, UBE3D, UBFD1, UBL3, UBR5, UBTF, UBXN1, UBXN11, UBXN6, UBXN7, UCHL5, UCKL1, UFL1, UFM1, UFSP2, UGDH, UIMC1, UMPS, UNC119B, UNC50, UNC5A, UNC79, UNK, UPB1, UPF1, UPF2, UPF3A, UPRT, URB1, URB2, URI1, UROS, USE1, USO1, USP10, USP14, USP36, USP39, USP8, USPL1, UTP11, UTP15, UTP18, UTP20, UTP23, UTP3, UTP4, UTP6, UVRAG, UXT, VAMP8, VCPIP1, VIRMA, VMAC, VPS16, VPS25, VPS26B, VPS26C, VPS28, VPS29, VPS33A, VPS36, VPS37C, VPS45, VPS4B, VPS54, VPS72, VWA3B, WAC, WARS2, WASHC3, WASHC4, WASL, WBP4, WDHD1, WDPCP, WDR13, WDR19, WDR24, WDR25, WDR3, WDR33, WDR43, WDR45, WDR46, WDR5, WDR6, WDR70, WDR74, WDR75, WDR76, WDR81, WDR82, WDR83, WHRN, WRAP73, WRN, WTAP, WWOX, XKR4, XPA, XPC, XPNPEP3, XPOT, XRCC1, XRCC4, XXYLT1, XYLB, YDJC, YEATS2, YJU2, YRDC, YTHDC1, ZBBX, ZBTB34, ZC3H12B, ZC3H13, ZC3H15, ZC3H18, ZC3H3, ZC3HC1, ZC4H2, ZCCHC10, ZCCHC4, ZCCHC7, ZCCHC8, ZCRB1, ZDHHC12, ZDHHC24, ZDHHC6, ZFAND1, ZFAND4, ZMAT4, ZMPSTE24, ZMYND10, ZMYND11, ZNF106, ZNF143, ZNF207, ZNF280B, ZNF292, ZNF318, ZNF367, ZNF407, ZNF410, ZNF569, ZNF608, ZNF622, ZNF862, ZNF91, ZNHIT2, ZNHIT3, ZNHIT6, ZNRD2, ZNRF3, ZP1, ZPR1, ZRANB1, ZSWIM2, ZWILCH, ZXDC, ZZZ3

Column: 44318_2025_613_MOESM6_ESM.xlsx-TF_clstrs-Kyname
Genes (174): ABCD3, ARNT, ASPDH, ATF5, ATF6B, ATF7, ATOH1, ATOH8, ATXN2L, BACH1, CBFB, CCDC138, CDK19, CEBPD, CEBPG, CEBPZ, CIC, CREB1, CREB3L1, CREB3L3, CREB5, CTBS, DEAF1, DNAAF1, DUXA, E2F3, E2F5, EHF, ELF2, ELK1, EMX1, ERF, ESRRG, ETS1, ETV1, FCN1, FLI1, FOS, FOXF2, FOXH1, FOXI2, FOXJ1, FOXJ3, FOXK1, FOXL1, FOXM1, FOXN3, FOXN4, FOXO4, FOXP4, GABPA, GATA4, GPKOW, GSC, HAND1, HAND2, HES1, HIF1A, HLF, HMG20A, HMGB1, HMGB3, HMGXB4, HNF4G, ID2, IL1R1, IRF2, IRF4, IRF8, IRX6, ISX, JUN, KMT2C, LHX3, MAFA, MAFK, MAX, MEF2A, MEIS1, MEIS2, MEOX2, MLXIP, MMP24, MNT, MNX1, MSGN1, MTR, MXI1, MYCN, MYF5, MYT1L, NEUROD6, NEUROG1, NFAT5, NFE2L1, NFKB1, NFRKB, NFYB, NKX2-6, NPAS3, NPHP3, NR1H3, NR1H4, NR2C2, NR6A1, NSUN2, OGFOD3, OTP, OTX1, PACC1, PAX2, PAX5, PAX8, PBRM1, PBX1, PITX2, PKN2, PKNOX2, POU2F3, POU6F1, PPARD, PRRC2C, PURA, RARB, RBPJ, REL, RFX3, RFX7, RORA, RXRA, SGSH, SLC25A26, SMAD1, SMAD3, SMAD4, SMAD7, SMARCE1, SMYD1, SNAI2, SNAPC1, SOHLH1, SOX14, SOX4, SREBF2, SRF, SSRP1, STAT5A, TBX2, TBX4, TBX6, TCF12, TCF7L2, TFAM, TFAP4, TFDP1, TFE3, TLE4, TOX3, TP63, TP73, TSC22D1, TTN, TWIST1, UBE2I, UBTF, USF2, USF3, VPS72, XBP1, YBX1, ZFHX3, ZHX1, ZIC4, ZNF470
